Source: Rummagene, which extracts columns of genes from supplementary tables. Genes are given as human symbols even where the study used another organism, and not in the table's order.

Genes (24): ZNF556, ARL14, PKP1, ZNF502, CCDC8, ZNF454, CLDN8, ADH7, SULT1C4, ZNF471, HOXB2, HCAR1, CCDC68, SOWAHC, MKRN3, KRT31, SLC15A3, ME3, KRT7, ZKSCAN7, ZNF582, MYO1G, UBA7, RAB34
Column: mmr-21-03-1285.nxml--Gene
Caption: MDGs with strong inverse correlation between DNA methylation state and gene expression (Fig. 1; **Table I**)  Output results of 30 MDGs using the MethylMix algorithmZNF582ME3ZNF454SLC15A3MYO1GSOWAHCCCDC68SULT1C4KRT7UBA7HOXB2LINC00898LINC00668ARL14MKRN3CCDC8ZNF471PKP1ADH7ZNF556KRT31RAB34CLDN8ZNF502PPP1R2P10HCAR1TUSC8PMPCAP1ZKSCAN7IGBP1P4

Paper: PMC7002985
